Gene lists read by software from the paper's tables and supplementary files (Rummagene). Names were converted to human gene symbols, whatever the organism studied; row order is not kept.

Genes (8): COQ2, GAB1, GBA1, KCTD7, MAPT, RABGEF1, SNCA, TENM2
Column: v319.xml-Table_2-Gene

Paper: PMC11223971
